Source: Rummagene, which extracts columns of genes from supplementary tables. Genes are given as human symbols even where the study used another organism, and not in the table's order.

Genes (8): ACTB GAPDH GPR183 IL10 IL2 IL6 NFKBIA RELA
Column: SupplementaryFile1.docx-0-Gene_name

Paper: PMC13716806
